Paper: PMC9088015
Source: Rummagene, which extracts columns of genes from supplementary tables. Genes are given as human symbols even where the study used another organism, and not in the table's order.

Column: DataSheet_1.docx-0-Genes
Caption: (5.5-8.6) μmol/L vs. 15.6 (11.9-23.9) μmol/L, n = 6 for each, p = 0.015 (**Figure S1A**)  Click here for additional data file
Genes (29): TNF OAS1 STAT1 PTGER4 SLC2A3 CD69 BST2 IFI35 PLAC8 IFNG IFI44 CXCR4 IFITM1 IFITM3 PER1 NR4A2 CREM GLRX BHLHE40 NLRP1 TNFAIP3 JUN FOS PRF1 PDE4B ICOS MX2 S100A11 REL
